Paper: PMC7961017 (part 2 of 2)
Gene lists read by software from the paper's tables and supplementary files (Rummagene). Names were converted to human gene symbols, whatever the organism studied; row order is not kept.

Column: 41467_2021_21928_MOESM4_ESM.xlsx-DE_FIGURE_2_CD-CLUSTER_NAIVE_R_VS_NR_2
Genes (97): ACTB, ADGRG1, ANKRD12, ARHGEF1, ARL4C, ARL6IP5, BBX, BTG1, CCNL1, CD52, CD69, CD74, CD99, CELF2, CNN2, CORO1A, CREBBP, DDIT4, DDX17, DDX3X, DDX3Y, DEK, DUSP1, EEF1A1, EEF1G, EIF1, EIF3K, EIF4G2, EIF5, ERAP2, FOS, GAPDH, GBP5, GCC2, GNLY, GZMB, GZMK, H3-3B, IL2RG, IL32, IRF1, ISG20, ITM2A, JAK1, JUN, JUNB, JUND, KCNAB2, KLF6, KPNB1, LIMD2, LYST, NCK2, NDUFA3, NKG7, OPTN, PBXIP1, PIK3R1, PLAAT4, PPP1R15A, PRRC2C, PTPRCAP, RACK1, RBM38, RIPOR2, RPL12, RPL23, RPL23A, RPL28, RPL36, RPLP1, RPS15A, RPS25, RPS26, RPS4Y1, RPS5, RWDD1, SELL, SMARCE1, SON, SPN, SUN2, SYNE2, TAF10, TAP2, TAPBP, TCF7, TNFAIP3, TPM3, TPR, TSC22D3, TUBA1A, VAMP2, YPEL5, ZC3HAV1, ZFP36, ZFP36L2

Column: 41467_2021_21928_MOESM4_ESM.xlsx-MAIT_CLUSTERS_FIGURE_3-NOT_ACTIVATED_MAIT; 41467_2021_21928_MOESM4_ESM.xlsx-MAIT_CLUSTERS_FIGURE_3-ACTIVATED_MAIT
Genes (262): ACTG1, ADAR, AFTPH, AKAP9, AKNA, ANKRD13D, AP3M1, APOBEC3G, ARL4C, ARPC1B, ATM, BHLHE40, BICDL1, BIRC6, BLTP1, BTG1, BUB3, BZW1, C14orf119, CARD8, CCL5, CCND3, CCNL1, CD2BP2, CD3D, CD69, CD8B, CDC42EP3, CDK2AP2, CDKN1A, CEBPB, CLDND1, CLTA, CMC1, CNOT6L, COPS5, COTL1, CREB1, CREB3L2, CREBZF, CREM, CSNK1A1, CXCR4, CYCS, DCAF7, DCTN2, DDX21, DDX3X, DEF6, DENND2D, DIP2A, DOCK11, DPM1, DUSP1, DUSP2, DUSP5, EEA1, EIF1, EIF3G, ELAVL1, ELK4, ERAP1, EVI2B, EZR, FAM168B, FCRL6, FERMT3, FKBP5, FOS, FOSB, FOXN2, FOXO1, FTH1, FURIN, FYN, GABARAPL1, GADD45B, GBP1, GIMAP4, GIMAP7, GNA13, GNLY, GPR171, GPR183, GPS2, GSPT1, GSR, GTF3C1, GZMA, GZMH, HCLS1, HDAC2, HERPUD1, HMOX2, HNRNPC, HNRNPF, HNRNPLL, ICAM2, ID2, IER2, IER5, IFI16, IKZF2, IL12RB1, IRF1, IRS2, ITGB2, ITPA, JMJD6, JUN, JUND, KCNA3, KHDC4, KLF2, KLRD1, LBH, LDHA, LMNA, LPAR6, LRPPRC, LSM14A, LTK, LY9, LYSMD2, MAEA, MAF, MAFF, MAP3K8, MARCHF5, MCL1, MCUB, METRNL, MPHOSPH8, MRPL52, MRPS21, MYADM, MZT2A, N4BP2L2, NCOR1, NDUFB10, NDUFC1, NELL2, NFKBIA, NFKBIZ, NKTR, NR4A2, NR4A3, NUBP2, ORMDL3, PARP1, PCBP1, PCED1B, PCF11, PDE4B, PDE4D, PER1, PFKFB3, PHACTR2, PIK3R1, PIM3, PLAAT4, PLGRKT, PLK3, PNPLA2, POLR1H, PPP1R15A, PPP1R18, PRF1, PRKACB, PRRC2C, PSMB10, PSMB8, PTGDR, PTGER4, PTPN12, PTPN6, PTPRCAP, PXN, PYCR2, PYHIN1, RAC1, RAPGEF1, RBBP4, RBM38, RBMX2, RCSD1, REL, RGCC, RGS2, RNASET2, RNF125, RPA2, RPL6, RPL7, RPS26, RPSA2, RRP36, SAMD9, SAT1, SEC62, SELPLG, SEPTIN7, SF1, SF3B2, SIK1, SLAMF6, SLC2A3, SMAD7, SMC3, SNX1, SOS2, SPOP, SRGN, SRPRA, SRSF1, SRSF3, SRSF7, SSBP4, STAT3, STAT5B, STK25, SUN2, SYNCRIP, TAP1, TAX1BP1, TBC1D10C, TBPL1, TENT5C, TGFBR3, THYN1, TIGIT, TIPARP, TMEM219, TMF1, TMPO, TNFAIP3, TPM4, TPST2, TRAPPC13, TSC22D3, TSC22D4, TSPYL1, TSPYL2, TXNIP, UBASH3A, UBE2L3, UBL5, USP1, VASP, VMA21, WAC, WDFY1, WIPF1, XPO1, YPEL5, ZC3H15, ZEB2, ZFAND5, ZFP36, ZFP36L2, ZNF331, ZYX

Column: 41467_2021_21928_MOESM4_ESM.xlsx-GSE148190_MAIT_FIGURE_4B-GeneSymbol
Genes (72): AQP3, B2M, BHLHE40, CCR6, CD2, CD27, CD69, CD74, CD8A, CD8B, CLIC1, CRIP1, CST7, CXCR4, CYBA, DDIT4, DUSP1, DUSP2, ENO1, ERN1, EVL, FAM177A1, FKBP11, FOS, FTH1, FTL, GPR65, GTF3C1, H3-3B, HLA-DPA1, HLA-DPB1, HLA-DRB1, HLA-DRB5, HMGB1, HMGB2, HSPA5, HSPB1, IL32, IL7R, KLRB1, LGALS1, LSP1, LTB, LYST, MT2A, NCF1, NINJ1, OAZ1, PFN1, PLAAT4, PPP1R14B, PRF1, RAC2, RGS1, RNF125, RORA, S100A4, S100A6, SERF2, SLC7A5, SPOCK2, SRSF2, SRSF3, TC2N, TGFB1, TIGIT, TMSB10, TNFAIP3, TOB1, TPI1, TSC22D3, ZFP36

Column: 41467_2021_21928_MOESM4_ESM.xlsx-Supplementary_figure_6-1_names
Genes (100): A2M, AHNAK, AKNA, ANK3, ANKRD12, ANXA1, ANXA2, AOAH, APBA2, ARHGDIB, ATM, ATXN7, AUTS2, BTG1, BTG2, C1orf56, CAMK4, CCR7, CD3G, CD44, CD48, CD52, CD69, CD96, CDC42SE2, CNBP, CNN2, CXCR4, DDX5, DHRS3, DKK3, DNAJB1, DUSP1, DYRK2, EEF1A1, EEF1D, EEIG1, EGR1, EIF1, EML4, EPHA1, ERN1, FAU, FBXW4, FOS, FOSB, GIMAP5, GIMAP7, GLIPR2, GPR183, GRAP2, GZMA, GZMK, GZMM, HLA-E, HNRNPH1, IER2, IFNGR1, IL16, IL7R, ITM2B, ITM2C, JUNB, KLF6, KLRG1, LCP1, LY9, LYAR, MGAT4A, NLRC5, PBXIP1, PDCD4, PIK3R1, PIP4K2A, PPP1R15A, PPP2R5C, PTGDR, PTPRC, PZP, RASSF3, RBL2, SAMD3, SCML4, SELPLG, SLAMF7, SLC2A3, SORL1, STAT4, STOM, TAGAP, TAPBP, TBCD, TC2N, TCF7, TMEM63A, TMSB4X, TOMM7, TPT1, TTC39C, TXNIP

Column: 41467_2021_21928_MOESM4_ESM.xlsx-Supplementary_figure_6-2_names
Genes (100): AHSA1, ARHGEF3, BAG3, CACYBP, CAMK4, CCAR1, CD3E, CD99, DDX3Y, DDX60L, DNAJA4, DNAJB1, DNAJB6, EEIG1, EIF2AK2, EVL, EXOC2, FOSB, GBP5, GNLY, GPR155, GTPBP1, GZMA, HDAC5, HELZ2, HERC6, HIF1A, HSP90AA1, HSP90AB1, HSPA1A, HSPA1B, HSPA8, HSPE1, HSPH1, ICAM3, IFI16, IFI44, IFI44L, IFI6, IFIT3, IFITM1, IRF7, ISG15, ITFG1, ITGAE, JUN, KDM5A, KLHL6, KLRC4, LLGL2, LNPEP, LY6E, MPV17L, MRPS5, MX1, NEU1, NPIPB3, NPIPB4, NT5C3A, OAS1, OAS2, OASL, ORC2, PARP8, PARP9, PCSK7, PDE4DIP, PLSCR1, PPP1R10, PRKD2, PSMA3, PYROXD1, RBM34, RBPJ, RGS2, RSRC2, SAMD9, SERINC1, SERTAD2, SF3A1, SMCHD1, SP100, SP110, STAG2, STAT1, STAT2, STIP1, TAGAP, TAP1, THUMPD1, TMEM243, TNFAIP8, TRIM21, TRIM25, TRIM33, UBE2L6, XAF1, ZC3HAV1, ZFAND2A, ZNF276

Column: 41467_2021_21928_MOESM4_ESM.xlsx-Supplementary_figure_6-3_names
Genes (100): ABCA1, ADAM19, ANK3, ANKRD28, BTG1, CCNH, CCR6, CCR9, CD4, CD40LG, CD55, CD69, CD96, CDC14A, CERK, CXCR4, DDX17, DGKA, DHRS3, DOCK10, DUSP1, EEF1A1, EEF1B2, EEF2, EML4, ERN1, ESPN, EVL, FKBP11, FOS, FOSB, FOXJ3, GFPT2, GLIPR1, GOLGA8A, GPR171, GPR183, HECTD1, ID2, IL18R1, IL18RAP, IL2, IL7R, ITGA1, ITM2B, KLF6, KLRB1, LAIR1, LTB, LZTFL1, MGAT4A, MTIF3, MYADM, NFKBIA, NFKBIZ, NPIPA1, NPIPB4, NPIPB5, ODF2L, OXNAD1, PABPC1, PARP8, PBXIP1, PDCD4, PDE3B, PDE4D, PER1, PFKFB3, PIK3IP1, PPP1R15A, PRDM1, PTGER2, PTGER4, RGS1, RORA, SATB1, SCML4, SERINC5, SESN1, SLC7A6, SORL1, SPRY1, SRSF6, SSBP2, ST3GAL1, STAT4, TANC2, TCF7, TNFAIP3, TNFRSF25, TNFSF13B, TPT1, TRAT1, TSC22D3, TXNIP, USP20, ZBTB20, ZBTB25, ZFP36, ZFP36L2

Column: 41467_2021_21928_MOESM4_ESM.xlsx-Supplementary_figure_6-4_names
Genes (100): ACP5, ASXL2, ATXN1, BCL2L11, CADM1, CBLB, CCDC141, CCL3, CCL4, CCL4L2, CCL5, CD2, CD27, CD38, CD3D, CD3G, CD7, CD74, CD84, CD8A, CD8B, CFLAR, CLEC2D, CNOT6L, CRIM1, CRTAM, CST7, CTLA4, CTSD, CXCL13, CXCR6, DGKH, DTHD1, DUSP2, DUSP4, ENTPD1, ETS1, EVL, FCRL3, FKBP1A, FUT8, FYN, GAPDH, GBP5, GOLIM4, GZMK, HAVCR2, HLA-A, HLA-B, HLA-DPA1, HLA-DPB1, HLA-DQA1, HLA-DQA2, HLA-DRA, HLA-DRB1, HLA-DRB5, HNRNPLL, IGFLR1, IL6ST, INPP4B, ITGA4, ITM2A, KLRC4, KLRC4-KLRK1, KLRK1, LAG3, LYST, MYO7A, NAB1, NKG7, PAM, PDCD1, PDE7B, PHLDA1, PIM2, PRDM1, PRF1, PRKCH, PTPRCAP, RAB27A, RALGDS, RGS1, RGS2, RNF19A, SAMSN1, SIRPG, SLA, SNAP47, SRGN, STAT3, TIGIT, TNFRSF1B, TNFRSF9, TOX, TP53INP1, TRAF5, TTN, UBC, VCAM1, ZNF331

Column: 41467_2021_21928_MOESM4_ESM.xlsx-Supplementary_figure_6-5_names
Genes (100): ABCF3, ADAM19, AHNAK, AHSA1, AMZ2, ANXA2, AP1G2, AP5Z1, APBB1, APRT, ARHGAP4, B2M, BAG3, BATF, CACYBP, CAPZB, CARD8, CD2, CD3D, CD52, CD53, CKLF, CLUH, CNST, CSDE1, CTSD, DEDD2, DNAJB1, DOK2, DRAP1, EDEM1, ERP29, FTL, GIMAP5, GIMAP7, GPN1, HLA-DMB, HLA-DRB1, HSPA14, HSPA1A, HSPA1B, HSPA6, HSPB1, HSPE1, IL2RB, IL32, ITM2B, LAMTOR2, LIMD2, METTL14, MRPL32, MRPS30, NABP1, NBPF15, NDUFA5, NRBP1, NUDT4, OST4, PCED1B, PCSK5, PDCD1, PIK3IP1, PLA2G6, PNP, PPFIA1, PPIB, PPP1R15A, PRR13, PSMB5, PSME1, PTPRCAP, RABAC1, RGS10, SERPINH1, SGSM3, SH3BGRL3, SLC35F2, SON, SP110, SPDYE1, SPG7, SRP54, SRRM1, ST13, STIP1, STX16, TECR, TMC6, TMED9, TMSB10, TMSB4X, TOB1, TPP1, TRIM22, UGP2, USP25, USPL1, WBP2, ZMYND8, ZNF683

Column: 41467_2021_21928_MOESM4_ESM.xlsx-Supplementary_figure_6-6_names
Genes (100): AHNAK, ANXA1, B4GALT1, BEST1, BIRC3, BTG1, BTG2, CALM1, CCR7, CD44, CD55, CDKN1A, CHD1, CHD2, CLK1, CREM, CSRNP1, CXCR4, DDX3X, DENND4A, DNAJA1, DNAJB1, DNAJB6, DUSP2, EEF1A1, EEF2, EIF1, EIF5, ELL2, EML4, EZR, FAM177A1, FOS, FOSB, FOSL2, FTH1, GNAS, GPR183, HNRNPH1, HSP90AB1, HSPA8, HSPD1, HSPH1, IFRD1, IL7R, JUNB, JUND, KDM6B, LEPROTL1, LMNA, MCL1, MPZL3, MYADM, NFKBIA, NR4A1, NR4A2, NR4A3, PABPC1, PBXIP1, PDCD4, PDE4B, PER1, PLK3, POLR2A, POLR3E, PPP1CB, PPP1R15A, PPP2R5C, PRNP, PTMA, RALGAPA1, RANBP2, REL, RGCC, RHOH, SIK1, SKIL, SLC2A3, SLC38A2, SRGN, SRSF2, STAT4, TAGLN2, TCF7, TNFAIP3, TOB1, TSC22D2, TSC22D3, TSPYL2, TUBA1A, TUBA4A, TUBB4B, USP36, VIM, YPEL5, ZC3H12A, ZC3HAV1, ZFP36, ZFP36L2, ZNF331

Column: 41467_2021_21928_MOESM4_ESM.xlsx-Supplementary_figure_6-7_names
Genes (100): ACP5, AFAP1L2, ANXA5, APOBEC3C, APOBEC3D, APOBEC3G, BST2, CBLB, CCL3, CCL4, CCL4L2, CCL5, CCND2, CCR5, CD2, CD27, CD2BP2, CD38, CD63, CD74, CD82, CD84, CD8A, CD8B, CHST12, CLEC2D, COTL1, CTLA4, CTSD, CXCL13, CXCR6, DGKH, DUSP4, EIF2AK2, ENTPD1, EPSTI1, ETV1, FAM3C, FASLG, FKBP1A, GALM, GAPDH, GBP2, GBP5, GOLIM4, GZMB, GZMH, HAVCR2, HLA-A, HLA-C, HLA-DPA1, HLA-DPB1, HLA-DRA, HLA-DRB1, HLA-DRB5, ID2, IFI44L, IFI6, IFNG, IKZF3, ISG15, ITGA1, ITGAE, LAG3, LASP1, LY6E, LYST, MSN, MX1, MYO7A, NKG7, OAS2, OAS3, OASL, PAM, PARP9, PDCD1, PGAM1, PHLDA1, PRF1, PSMB8, PSMB9, RAB27A, RBPJ, RGS1, RNF213, SIRPG, SNAP47, STAT1, SYNGR2, TAP1, TIGIT, TNFRSF9, TNFSF4, TNIP3, TOX, TRAF5, TTN, VCAM1, XAF1

Column: 41467_2021_21928_MOESM4_ESM.xlsx-Supplementary_figure_6-8_names
Genes (100): ABHD2, ABLIM1, AOAH, AREG, ATP8B4, B3GNT7, B4GALT1, BTG1, CAPG, CD300A, CD44, CD55, CD7, CLDND1, CSRNP1, CTSW, DOCK5, DUSP1, EEF1A1, EGR1, FCER1G, FGR, FOS, FOSB, FOSL2, GADD45B, GNLY, HOPX, HSH2D, ICAM1, IER2, IFITM1, IFITM2, IFITM3, IFRD1, IL12RB2, IL2RB, IL7R, IRF8, ITGAM, ITGAX, JUND, KDM6B, KIR2DL3, KLHL6, KLRC1, KLRC2, KLRC3, KLRD1, KLRF1, KLRK1, LAT2, LMNA, MAFF, MAP3K8, MATK, MYADM, NCAM1, NCR1, NFE2L2, NFKB1, NFKBIA, NFKBID, NR4A1, NR4A2, NR4A3, PABPC1, PDE4A, PIK3R1, PILRB, PIP4K2A, PLAC8, PLCG2, PTGDR, RALGAPA1, RASGEF1B, RBM39, REL, RIN3, SATB1, SCML4, SELL, SH2D1B, SIK1, SRGN, SSH2, STOM, TAGLN2, TCF7, TMEM123, TNFRSF18, TNRC6B, TXK, TYROBP, VPS37B, XCL1, XCL2, ZFP36, ZFP36L2, ZNF683

Column: 41467_2021_21928_MOESM4_ESM.xlsx-Supplementary_figure_6-9_names
Genes (100): A2M, ADD3, ADRB2, AHNAK, AKNA, ANXA1, AOAH, ARL4C, AUTS2, B2M, BIN2, C12orf75, C1orf21, C1orf56, CALM1, CCL4, CCND3, CD247, CD300A, CD47, CD52, CDC42SE1, CLIC3, CST7, CTSW, CX3CR1, CYTH1, EFHD2, EMP3, FCGR3A, FCGR3B, FCRL6, FGFBP2, FGR, FLNA, FOSL2, GAB3, GNG2, GNLY, GZMB, GZMH, GZMM, HLA-E, IER2, IQSEC1, ITGAL, ITGAM, ITGB2, KLRB1, KLRD1, KLRF1, KLRG1, LITAF, MYBL1, MYL12A, MYO1F, NKG7, OSBPL5, P2RY8, PIK3R5, PIP4K2A, PLAC8, PLEK, PLEKHG3, PPP2R5C, PPP3CA, PRF1, PRSS23, PTGDR, PTGER2, PTPN4, PXN, PZP, RAP1GAP2, RASA3, RASGRP2, RASSF3, RORA, S100A4, S1PR1, S1PR5, SAMD3, SELPLG, SLC44A2, SORL1, SPON2, STAT4, STK10, STK38, SYNE1, TES, TGFBR3, TNF, TTC38, TXNIP, TYROBP, UTRN, VCL, ZAP70, ZEB2

Column: 41467_2021_21928_MOESM4_ESM.xlsx-Supplementary_figure_6-10_names
Genes (100): ACTB, ANP32B, ANP32E, ASF1B, ASPM, ATAD2, AURKB, BIRC5, CALM3, CBX5, CCNA2, CDCA5, CDCA7, CDK1, CENPF, CENPK, CENPM, CFL1, COX8A, DDX11, DDX39A, DEK, DHFR, DNAJC9, DNMT1, DTL, DTYMK, DUT, ENO1, EZH2, FABP5, FANCD2, FANCI, FEN1, GAPDH, HELLS, HMGB1, HMGB2, HMGN2, HNRNPA2B1, KIF11, KIF22, KIF2C, KIFC1, KNTC1, LIG1, MAD2L1, MCM2, MCM3, MCM4, MCM5, MCM7, MELK, MKI67, MT2A, NCAPD2, NCAPG2, NUCKS1, NUSAP1, PCNA, PFN1, PGAM1, PKM, PKMYT1, PPIA, PRDX3, PSMC3, PTTG1, RAD21, RAN, RANBP1, RRM1, RRM2, SAE1, SKA2, SLC25A5, SMC2, SMC4, SNRPB, SNRPD1, SNRPF, SPC24, STMN1, TACC3, TCF19, TK1, TMEM106C, TMPO, TOP2A, TPI1, TPX2, TUBA1B, TUBA1C, TUBB, TYMS, UBE2C, UBE2T, UHRF1, WDR76, ZWINT

Column: 41467_2021_21928_MOESM4_ESM.xlsx-Supplementary_figure_6-11_names
Genes (100): ABCA2, ABHD3, AHSA1, ANKHD1, ANKRD11, APBB1IP, ARAP2, ATF7IP2, ATRX, BAG3, BIRC6, CACYBP, CCDC88B, CCNI, CEP350, CHD3, CHD6, CHORDC1, DEDD2, DNAJA1, DNAJA4, DNAJB1, DNAJB6, DYNLL1, EIF3A, EIF5, FKBP4, GATA3, GLS, GOLGA4, HECTD4, HERC1, HNRNPU, HSP90AA1, HSP90AB1, HSPA1A, HSPA1B, HSPA4, HSPA6, HSPA8, HSPB1, HSPD1, HSPE1, HSPH1, IST1, JARID2, JUN, KLHL18, KMT2A, KMT2C, LAG3, LDLR, LMNA, MBNL2, MOB3A, MRPL18, MSI2, MTDH, MYADM, MYCBP2, NCOA1, NFAT5, NFKB1, NIPBL, NOTCH1, NPIPB11, NPIPB3, NPIPB5, NUDC, PCSK7, PDE4DIP, PRPF38B, PRPF40A, PRRG4, RBPJ, RNF213, SAFB2, SCAF11, SERPINH1, SETD2, SLC38A2, SLC5A3, SLC7A5, SMCHD1, SON, SPEN, SPTY2D1, STIP1, TCP1, THOC2, TOB2, TOP1, TRA2B, TTN, UBB, UBC, USP34, USPL1, YTHDC1, ZFAND2A

Column: 41467_2021_21928_MOESM4_ESM.xlsx-Supplementary_figure_6-12_names
Genes (100): A2M, AAK1, ADAM19, AHNAK, ANK3, ANXA1, ANXA2, AOAH, APOBEC3D, APOBEC3G, ARHGDIB, ATP2B4, AUTS2, BCL9L, CAPG, CCR5, CD2, CD3G, CD44, CD52, CD69, CD96, CD99, CISH, CXCR3, DENND2D, EEF1A1, EEIG1, EMB, EML4, EPHA1, ERN1, FMNL3, FOS, GAB3, GIMAP1, GIMAP4, GIMAP5, GIMAP7, GLIPR2, GPR183, GRAP2, GZMA, GZMK, HLA-C, HMGA1, IFI44L, IFNGR1, IL16, IL7R, ITGA1, ITM2B, ITM2C, KLRG1, LAPTM5, LCP1, LCP2, LDLRAD4, MGAT4A, MLLT3, MYL12A, MYL12B, NBEAL2, NMRK1, OCIAD2, OXNAD1, PDE4DIP, PLP2, PLXDC1, PPP1R14B, PPP1R18, PTK2B, PTPRCAP, RAC2, RHOF, RNF213, SAMD3, SELPLG, SENP7, SH3BGRL3, SHISA5, SORL1, STAT4, STK17B, STOM, SUSD3, TAPBP, TBC1D10C, TBCD, TC2N, TCF7, TMEM120B, TMSB4X, TNF, TPT1, TRIM22, TTC39B, TTC39C, VIM, ZNF276

Column: 41467_2021_21928_MOESM4_ESM.xlsx-Supplementary_figure_6-13_names
Genes (100): ACTB, ACTG1, ADAM19, AHNAK, ANXA1, ANXA2, APRT, AQP3, ARHGAP15, ARHGDIB, CAMK4, CAPG, CD2, CD4, CD40LG, CD47, CD5, CD52, CD6, CISH, CKLF, CNN2, CORO1A, CORO1B, CTSB, DENND2D, DGKA, DHRS3, DPP4, EEF1A1, EMB, EML4, EMP3, ENO1, ESPN, FLT3LG, FOS, FXYD5, GIMAP4, GIMAP5, GIMAP7, GPR183, GSTK1, IFI44L, IFITM2, IL16, IL32, IL7R, LAPTM5, LAT, LDHB, LEF1, LGALS1, LTB, MGAT4A, MYL12A, MYL12B, OCIAD2, OSTF1, OXNAD1, PIM1, PLP2, RAC2, RASSF3, RCAN3, RGS19, RHOF, RORA, S100A10, S100A11, S100A4, S100A6, SAMHD1, SELL, SELPLG, SENP7, SH3BGRL3, SLAMF1, SLFN5, SORL1, SP110, SPOCK2, ST6GAL1, SUSD3, TC2N, TCF7, TESPA1, TIMP1, TMEM123, TMEM63A, TMSB10, TMSB4X, TNFRSF25, TNFSF10, TPM4, TPT1, TRADD, TTC39C, UBXN11, VIM

Column: 41467_2021_21928_MOESM4_ESM.xlsx-Supplementary_figure_6-14_names
Genes (100): AIF1, ALOX5, AP1S2, ASAH1, C1QA, C1QB, C1QC, C1orf162, C9orf72, CCDC88A, CCR7, CD14, CD163, CD36, CD4, CD68, CLEC7A, CPVL, CSF1R, CSF3R, CST3, CTSB, CTSH, CYBB, DENND5A, DUSP6, FCER1G, FCGR2A, FCGRT, FCN1, FGD2, FGL2, FGR, FMNL3, FOS, FOXP1, FPR1, FTH1, GLUL, GPR183, GRN, GSN, HCK, HLA-DMB, HNRNPH1, IFI30, IFI44L, IFITM3, IFNGR1, IFNGR2, IL7R, IRF8, KCTD12, LILRB1, LILRB2, LRP1, LST1, LYN, LYZ, MEF2C, MFSD1, MNDA, MPEG1, MS4A6A, MS4A7, NCF2, NPC2, PABPC1, PADI2, PCSK5, PLAC8, PLXDC2, PTAFR, PTEN, RNASE6, RNASET2, RNF130, RNF144B, S100A8, S100A9, SCIMP, SELL, SERPINA1, SIGLEC14, SLC11A1, SLC1A3, SLC25A37, SNX2, SORL1, SPP1, STX7, SYK, TCF4, TGFBI, THEMIS2, TLR2, TNFSF13, TPP1, TYROBP, VCAN
